Paper: PMC9190011
Source: Rummagene, which extracts columns of genes from supplementary tables. Genes are given as human symbols even where the study used another organism, and not in the table's order.

Column: main.nxml--Gene
Caption: TIMP, and ADAMTS8 gene expression in the ileum during development (age) is summarized in **Table 3**  The effect of delay access to feed post-hatch (treatment) on MMP, TIMP, and ADAMTS8 gene expression in the ileum during development (age)Gene1MMP-2MMP-7MMP-9TIMP-2TIMP-3ADAMTS8
Genes (6): ADAMTS8, GAPDH, MMP2, MMP7, MMP9, TIMP3

Column: main.nxml--Unnamed_0
Genes (5): ADAMTS8, MMP2, MMP7, MMP9, TIMP3
